Paper: PMC9297641 (part 52 of 92)
Source: Rummagene, which extracts columns of genes from supplementary tables. Genes are given as human symbols even where the study used another organism, and not in the table's order.

Column: 12920_2022_1306_MOESM3_ESM.xlsx-GO_gene_sets_used_in_the_GSEA-Unnamed_127
Caption: Additional file 3. GO and KEGG gene sets used in the GSEA
Genes (1065): DNAJB2, FOS, RFX3, CAPN3, KLHL3, CHPT1, MAB21L2, GBE1, HBA1, HIC1, SEMA3G, CRKL, SLC19A1, TLE2, OFD1, PSMD2, DDHD2, SERPINI1, PIGO, POLE, TIAM1, RECK, SEMA3E, CALR, IL1RN, SMAD7, GNAI2, RBM10, LRP12, NAT10, TRPV1, FYN, DKK3, TMBIM1, IFT122, TCF7L2, GLA, RDX, MESP2, COL1A1, WDFY3, TLR2, HTRA2, PPIA, MPV17, RPS28, MECP2, GCLC, TMPO, ITPR1, L1CAM, CD274, SEMA4C, PTPN22, BCORL1, CDC42, ECHDC1, LAT, GRIN2A, P2RX7, PUS3, TNFRSF14, NFKBIB, TG, PHACTR1, NOS3, SHANK3, RPS18, MRPL18, SLK, TRIT1, TBL1X, TLR9, RFC1, GALNT10, PEX11B, ARRB1, FBXL8, MYOD1, SQSTM1, GPR101, SFRP1, EED, TNIP3, HSP90B1, TNRC6A, CD40, RPL26, PSAP, JAK2, ABCG4, UBE2A, VAMP2, TULP3, NR2E1, SYT5, KCNE1, TALDO1, THOC5, HLA-DMB, AVPR1A, TRIM39, ADIPOQ, PPP1R13B, KCNQ1, AEBP1, DENND4C, PSMA7, WNT2B, PRPSAP1, KCNJ2, SCN10A, TRIP11, ARHGAP5, CSNK2B, SLC45A3, PARK7, DDX54, IL18, GBA1, NOG, IL33, B4GALT7, CAV1, POLR2G, RPL18, SHH, SYK, C4A, RPS20, ARL5A, HBP1, MTHFD1L, IREB2, CEP135, SLC34A3, P2RX1, SEMA3A, TP53, ZMYND11, SOD2, ELOVL7, ACTB, ACTN1, SBDS, SLC39A8, PRKAG2, PSMC4, ABHD10, ARPC5L, SMARCC2, BCL11A, ABL1, FADS1, CYBB, GORASP1, NUP155, NPM1, UBQLN1, MCM10, TMSB4X, MGAM, RRM2B, GUCA1B, ARF6, PTPRC, TGFA, GABRD, ARL6IP6, OR1C1, MAP2K6, QRSL1, SPHK2, SRP54, CCND1, MAD2L2, ABCA1, HTR2A, CD8A, AMDHD2, SURF1, TJP2, HLA-DQB1, TBX3, GNAQ, CRIPT, SLC25A26, GTF2F2, HSPA5, PRAM1, ATP7A, COPS4, FKBP14, ILK, ATP6V1E1, CSF2RB, ALX3, ACSBG2, PSMD8, CDKN1C, CPT2, SFI1, GAL, ACOT9, SCLY, PPP2R1A, PINX1, KIT, SLC11A1, POMT1, TNFAIP3, TMEM126A, GSK3A, AKT2, RAD23B, TBX21, LAMA5, RAN, FOXE3, SLC4A4, SLC23A2, IL22, SERPINB10, XRCC6, UBE2V2, CHMP2B, XRCC3, N4BP1, LIMK1, TLR5, PRX, ZNRF3, CAPN14, XPNPEP3, IFT140, TST, HPGD, OR5M10, ZDHHC7, PYCARD, CA8, MED25, DHRS3, TFPT, MMP14, GNB3, GRB2, MUSK, SLC17A7, TRPC6, TUBB3, MRPL23, CLEC4D, NF1, ZBTB4, ATM, SRC, TRAF2, EFTUD2, DDOST, APOC1, MAPKBP1, TTR, PTPN6, RDH11, SCN9A, RPS21, MEF2A, USP7, ERCC3, MFN2, KRIT1, G6PD, CALM3, PSME1, ADIPOR2, DDX11, EBF3, PARS2, MMAB, ALDH3A2, SUMO2, APP, MRPS23, SERPINH1, GABRB3, ZMPSTE24, MKKS, FNBP1L, RPA3, MORC2, PPP6C, TNF, CASP8, AIFM1, SFRP2, ING4, DYRK1B, ITPK1, RAD9A, APC, TRIB3, NUMA1, ATP2B1, DDIT4, BMP2, HOXA1, CAMLG, CD79A, RUNX1, KCNA6, BUB1B, PDGFB, GOT2, RAP1B, INHBB, PNPLA8, RPE, POLR1C, LGMN, OAS3, P2RY10, OR2T33, FBXL3, SLC25A24, AAAS, TMEM80, PDZK1, DOC2B, GPC1, BMPR1A, FHL1, KLF11, DHDDS, MAPK1, IAPP, CAMK2N1, DNMT3A, CHAC1, P2RY1, CXCL12, PDE6G, OR6C3, PCSK9, PFN2, ARNT, PDE2A, ECHS1, GAPDH, OSGEP, SMARCD1, NCK1, PAK2, GAP43, TRRAP, GLDC, SNRPN, PRKCA, RREB1, SAA1, PRPS1, TRPV6, HDAC4, STXBP4, NLGN3, ACP5, CCR1, SLC35D1, VCP, SPTBN1, CLOCK, CDT1, EXOSC5, PDGFRB, TKT, NFKBIA, UPP1, SYTL1, F2RL3, NDUFV2, GDI1, OR8H3, TXNDC12, OR52D1, ATP11C, KEAP1, CCND2, SNX12, IMPDH1, TRHR, CHMP1B, MLH1, EIF2AK2, ANGPT1, THBS1, SLC26A2, SLC39A13, KCNK6, SS18L2, GABRG2, FBXO5, STMN1, PLXNB2, PINK1, HYAL2, IFI16, SLC12A2, STOX1, ALKBH3, SLC25A4, DST, SRPK2, MIA3, ATXN3, GCG, STXBP6, GPR37, FZD3, PLOD1, BRPF1, ARID1A, GGT1, PAF1, MSH2, ZMYND8, ITIH4, S100A8, RAD21, HHEX, ABCB11, CARD11, CPNE7, SRY, SH3BP2, OCRL, SERPINE2, ARRDC1, SEMA5A, NONO, CLDN19, SDHA, TSPYL2, PRKAA1, TICAM2, ACACA, EFNB1, HK1, SMAD2, PRKAR2B, DPM2, IFI35, LIF, CASK, GTF2H5, PXK, HIF1A, PDE6H, STX19, ALOX15B, MYO5A, MAP2K2, WDR19, TNP1, SUV39H2, PIK3R2, DYRK1A, PLCG2, PODXL, PHF11, POT1, SLC2A4, GLUD1, CDH23, FZD7, FOXRED1, AMMECR1, SERAC1, IGFBP4, MTMR2, FZD5, OBSL1, EXTL3, TGFB1, PPP1R9B, MYH3, DPF2, TBXAS1, MYD88, SEMA4A, COTL1, HLA-B, NDUFS8, SLC29A3, BGN, SH3BP5, B3GALT2, MRPS15, RP2, RSPO2, MALL, GJA5, GDNF, GSN, NRP1, RIOK2, RANBP2, NLRP1, IL6ST, CDC73, SUCLG2, GRIN2B, KCNJ10, PRMT7, RANGAP1, MMP1, LONP2, RBMS1, RPL26L1, ATP2B4, PRTN3, DIABLO, KLF4, CPSF3, FIS1, FXR1, NEBL, KLF7, RIT1, AP4B1, NEDD9, SELP, WNK1, MYO1G, TSLIG3A, HPRT1, KL, RNF185, METTL5, TIPRL, PIGH, NEFH, CA11, OR5AU1, CFLAR, EMG1, LAG3, JAK3, ERCC2, CNBP, RP1L1, DYNLT1, KIF14, FANCC, PDE4D, GSK3B, NDUFS1, CAPN1, NDUFB8, DLG3, HOXD4, NSUN2, LRP5, CNOT7, ARSB, ERCC4, SULT6B1, UBE2T, ARF1, IDH3B, BUB3, PSMA1, MAN2B1, STX17, BOK, RPS19, CABP4, SERPINA1, GNG5, SLC6A11, GJB1, SART3, BIN1, BCCIP, CANT1, ADNP, IRS1, USP27X, ELN, IL12RB1, NUCKS1, P2RY6, DYM, MAX, BAIAP3, BRAF, ATP6V1A, RPS6KB2, KIF7, SDHB, SMARCC1, GNB5, POM121, KCTD15, HERPUD1, RNASEH2A, TAC3, PLA2G6, NDFIP1, TLR4, MAPK13, OPA1, KIF11, GHRL, KPNB1, DALRD3, MAP3K1, COL13A1, GPS2, ITGB4, NOTCH1, MMRN1, USP3, GFI1, CAND1, SOS1, IFNA10, RXRB, TNFRSF17, SLC35A2, HLA-DRB1, WDR81, ESPL1, NUP205, DYNC1LI1, PCYT2, SERPINA7, MEF2C, BRD4, TAF1, SLC6A12, CD247, BLK, IRF4, ELMO2, ZNF462, NR1H2, ZBTB20, IRS2, OVOL2, TCTA, RPS26, LAPTM4B, MED4, TCIRG1, PRKACA, ATP1B2, MARCO, ZFP36L1, MTRF1, ABCC6, TRIM25, KRAS, SLC25A11, TFB1M, USP8, STS, NUDT14, NF2, ABCC1, SYNJ1, NSD1, ITGAV, RING1, GBA2, NADK, GPRASP2, ACADVL, CCDC3, NSUN5, SEH1L, LAMA2, LEP, MCTP1, MRPS14, PHYH, FOXC2, CXCL6, LMOD1, SLC20A1, JAG2, PSMB6, ITGA5, PLA2G2E, SNX2, PPOX, HCFC1, PIGN, WNT10B, ANG, ABL2, DLX4, GNB2, DNAI1, ZMYND10, IL27RA, SOX10, PXN, C1QB, NDE1, BSG, LYZ, GHSR, SOCS1, NUF2, RIMS2, SESTD1, HUWE1, NIPBL, EGR2, MYO9B, IFT52, HOXA6, DVL1, RPS6KA3, ILF3, GATA4, SCAMP1, CLCN4, UBB, AXIN2, MEFV, DYNLL1, GNA11, COMT, HOXC13, HBG2, FLNA, EDA, NDUFS2, POLM, RACGAP1, TGFB3, RAD51, P4HB, NFKBIL1, LASP1, PSMD12, TLR1, RSRC1, USP44, DPY19L2, CASP3, PHLDA2, SMN1, PRKDC, ST3GAL4, MUC4, USP13, PPP1R12A, CUL4B, GNA14, CABIN1, TFRC, ASAH1, BBS2, WIPI2, NASP, ZDHHC5, ZNF324, NDUFV1, PARN, CA2, PRDM14, IFNG, MEGF10, SIAH2, CPAP, RAB33B, TNFRSF6B, SERPING1, VCAM1, TPH1, RBM8A, MTMR6, PDK3, TEAD2, GDF5, KPTN, PIGR, DPAGT1, KIF5A, RPS10, NEK4, C1QA, DNAH1, BOLA2, IFT80, EGLN1, CD3G, CHMP5, IKBKG, PLA2G2A, COL6A2, MID2, DDX6, BST1, KY, CDKL5, FXYD3, HBG1, TEK, MSC, CTSF, PLEK, OSM, PPARD, IKBKB, LHX1, TUBG1, GOPC, SMARCE1, LATS1, TFB2M, DYNC1H1, RPS3, IFIH1, GRIP2, YARS2, TMCO1, BRCA1, PSMB4, PLCB3, MRPL12, PRKAR1B, PTGES2, PRKCZ, XPR1, ZIC2, PLCG1, BLM, AXL, AMIGO1, GDAP1, BRWD3, LMAN1, PAFAH1B2, CD3E, IDUA, SLC1A3, LAS1L, TREM2, LETM1, GREM1, OPA3, MPO, TAF3, EXT2, PPP2R5D, IRF3, PSMD5, KLF10, LYN, YWHAE, ALDH4A1, SIX4, MTHFD1, PPM1E, PCCB, ERCC6, PIGY, GNGT1, LMNB2, RNF14, PLXND1, RAB6A, MAP3K7, ANAPC1, HSD17B8, SLC6A2, RAP1A, MARK1, LTBP1, MUC16, IL2RG, TNFSF18, RFC2, TESK1, NIN, WDR73, CUL7, OPRM1, ZNRF1, COL11A2, MAPK8IP3, TAF6, ST3GAL2, CORO1C, GNB1, RAB23, CRTAM, BTG2, CLIC4, SFPQ, ASPM, TFPI, ATG5, MRPL22, FOXH1, TACR3, RAPSN, AP3D1, ANTXR1, ISCU, SAP30, NAB2, ST3GAL3, UBE2V1, MDH1, MAP1B, NCOA4, RORA, MCOLN3, BNC2, ITGA2, TERT, SULT1B1, RPS17, PDCD4, CYFIP2, TAOK1, SCT, NPHS2, OSBPL2, PIGS, SDHC, SLC27A1, AJAP1, C5, PYCR2, ADAM17, YTHDC1, ZNF335, TTC7A, CALM1, AKR1C3, PDHB, NPFF, PSMB5, MUC1, JMJD1C, ELL3, MSR1, PIGK, EIF2AK3, SDCBP, PRKACB, RHOC, IL2RA, RPL11, GTF2F1, PIK3CA, KIF1B, GUCY2F, BBS1, ABCC9, CBL, HSP90AA1, ERCC8, SRF, SEMA6A, RAB9B, PTPN23, AK5, LMBR1, TWIST1, B3GALT6, CKAP2, CHD7, IRF5, P2RX5, TASP1, MYSM1, POLR3A, SMAD3, KMO, CD4, STUB1, PSME2, CNKSR2, PGM3, PIK3R1, MRAS, XPA, ITGAM, BMP7, SUCLA2, TAF4B, LEPR, CHMP4A, FEZ1, GCH1, SYNJ2, SERPINE1, LAMA1, PTPN7, INPP5B, CD63, PRDX2, LMNA, SMPD1, PGLYRP1, EFEMP2, DISC1, COLEC11, WBP11, FRG1, PEPD, PACSIN1, SMC3, TIMM8A, FXYD6, SMO, HECW2, TPM2, ARHGEF18, SLC9A1, PHKB, RAB11B, GNA15, AMBP, WDR35, RRAS, SPHK1, TCOF1, MTHFR, WRN, POLK, CASP2, NUP133, TXNRD2, ABCD1, CEP57, ETNK2, IL1B, STXBP1, WNT3, RPS9, ACD, RNF125, SASH1, ATP2A3, IGF1, HTR3A, ATP6AP2, ITPKC, SPRED1, GRIN1, CLIC5, RPS27, BCL2, SYCE1, CALCA, PIK3CD, BCL11B, NDUFS7

Column: 12920_2022_1306_MOESM3_ESM.xlsx-GO_gene_sets_used_in_the_GSEA-Unnamed_128
Caption: Additional file 3. GO and KEGG gene sets used in the GSEA
Genes (1062): L2HGDH, FOXP3, ALG12, JUND, TLR3, PFKP, ADAM17, ARFGAP1, NPFF, AZIN1, CHMP2B, ARRB2, CEACAM1, OR2A25, IGFBP2, STK3, KIF5B, PSMC5, SLC10A7, SPG7, SSTR2, SLC9A1, DLL1, RAPGEF1, ARCN1, ITGAL, CLPB, DVL3, SLC8A1, FRMPD4, MUC5AC, TRIM37, ZC3HAV1, NBEAL2, SPC25, BACE1, SYT3, TRIM52, TBK1, PNPLA4, ATP6V1B1, TNFRSF1A, MAP2K1, LCN1, COL7A1, LSM1, SART1, EDF1, SCO1, EIF2AK3, ATP2B1, NDUFA10, APOBEC3C, SNX1, GDF3, B3GAT3, ST3GAL3, PEX7, CNOT8, BRD4, POLR3A, TWIST1, SLC1A5, RHOG, ZNF622, WNT9A, AIFM1, TRIM26, NEUROG1, CBL, RFC1, ELOVL3, DOT1L, HSD17B4, RNASET2, EPB41L3, ATF6, ASPH, NUBP1, MAD1L1, RIGI, PTCHD3, TRADD, NCBP1, COMMD3, LATS1, COQ9, SOX18, ERCC8, OR5T3, SGTB, TRIM21, SCN1B, CNTN2, CAV1, RBM28, GATA1, RB1CC1, CD28, SEH1L, ATP6V1A, MRPS33, SIN3A, IFIH1, PLCG2, WBP2, NLGN2, PKP1, INVS, GGCX, RAP1A, TOMM40L, NDP, HSD3B7, EEF1A2, TBC1D10C, RANGAP1, PMM1, MTBP, SUPT3H, BRCA2, TYROBP, CD40, TRPV6, OVOL2, CRTAM, GPR65, SOS1, OR5B2, FRAS1, RPS6KA3, GEMIN4, ABCG4, SERPINE2, BMAL1, MSN, TRAF6, UNC93B1, SMAD4, AUH, ZBTB20, TCF12, NPHP1, ARK2C, SERPIND1, CLN5, STOML2, KCNH6, CD40LG, THBS4, IQGAP1, BGLAP, INPP5D, MYO1E, IGFBP5, IGHMBP2, PRPF31, PLAG1, FZD7, DNAJC15, RETN, CTR9, TSPAN7, PRIM1, P2RY1, MVK, TNFRSF13B, HDAC3, RPS23, TRAPPC6A, SLC9A6, FANCA, THBS1, TACR3, SLC6A13, ARID1A, TNPO3, NEIL1, GABRD, ASF1A, RPS10, TOE1, POP1, GATA4, AMELY, GUK1, HLA-DOA, DMXL2, SLC25A1, HERPUD1, MAPT, ATP6V0A2, MUSK, DCTN4, NUDT15, ADA, PTPN9, SPO11, DNAJC6, FAM20A, VEGFA, GLP1R, KIT, LMNA, RUNX1, CUL7, KLF7, ELOVL6, NONO, S100A8, TNFRSF18, SOD1, SPCS2, NTN1, PEX5, GPS1, SNX27, UCN, SULT1A4, PEX16, XPC, PPP2R5D, PDXP, TRIB2, NDUFB8, TSC1, SLC16A2, JAK2, PSMB1, MPV17, FOXP1, GNL3, CD4, MAPKAPK3, IGF1, GAD1, SLC25A4, TSG101, TNFRSF21, PDE6H, MPL, IMPDH2, MKLN1, SPTBN2, FOXRED1, PSMA1, B3GALT1, CANT1, MADD, KCNMA1, PYCR1, FCHSD1, PHC1, PLCE1, GAS1, COL2A1, DNMT3A, GCKR, PLS1, REN, SNCA, ANTXR1, DYNLL1, BLK, TSLIG3A, RANBP2, KCNB1, TMEM63B, KISS1, RBM8A, RFXAP, NXN, CUL1, P2RX1, DLST, BIN1, GNAS, SMAD7, SDCCAG8, PPP2R3C, PPARA, PUS1, CD274, CCND1, KCNK18, XPA, SNX19, DVL1, TBXA2R, BGN, PSEN1, MRPL19, LDLR, TNFAIP3, FLCN, SPAG9, PLN, CXCR4, MDFIC, NRIP1, ERCC5, SMARCC2, AGPAT2, PEX19, FIS1, IL12A, TNR, AK2, NSMAF, JUN, LEPR, RIPK2, FAM3A, SLC35D1, NTRK2, FNBP1L, TIAM1, TRPM4, GPD2, PPM1B, CLIP1, GCLM, TCOF1, AZGP1, PRPSAP2, HP1BP3, FANCC, MGST1, JAM3, PGLYRP1, ITCH, HPGD, PIGG, RIMS3, GPC4, SMN1, PYCARD, SUMO1, CD1A, HLA-DPB1, PSMB7, ACTB, COL1A2, HOXD8, PSMD12, SMN2, RAD21, RELN, ARID1B, AKT1, CROCC, KLRC4, BSN, DNM1L, GLUD1, RNF2, PGM5, CP, HOXA2, ALMS1, RPS28, IDE, AP3B1, PAM, TGM3, PTPRJ, ERCC6, ZNF536, LBR, CREG1, UBE2T, MYB, GGTA1, PRKAR2A, BSND, NPTN, BBS2, IFT80, NRG1, EGFR, CD47, PECR, TRIO, TGFBR3, HSD17B8, POLG, USP7, MAB21L1, IRF5, PQBP1, EFNB1, LPL, WDR1, NUMA1, MYADM, AEBP1, TRAPPC2, C9orf78, COL5A1, RFC3, CLTC, BNC2, IL12RB1, SBDS, PVR, PHF2, PHF20, NDN, GNAI1, PRKCH, SCN9A, VCP, TFE3, ZDHHC14, MAG, SLC7A1, RAD17, PLA2G6, FLNA, GGT1, BCR, SLC20A1, IFIT1, IFT52, RCE1, ESPN, SMARCB1, CD36, POLR2J3, CACNA1H, SLC35A2, LAMP1, CHD7, ZNF41, MAP3K7, IREB2, NSUN2, KCNQ1, NDRG2, TLR2, SERAC1, IFT88, C1R, P2RX7, RFWD3, SLC44A2, NFE2L2, LAMA2, OR7G2, ABCD3, MAML2, GRSF1, PSMD3, RAB14, RGS4, ZFP36L2, RBKS, ERCC2, TIMM22, MAK, ACTA2, BTK, TOPORS, SEMA4A, COX4I1, CLCN4, COL17A1, CTNNB1, PPP1R1B, NF2, SFRP1, MAP2, ZDHHC9, SP6, MTMR4, SCARB2, NOS3, PIK3R1, BAD, SMARCC1, PHLDB2, LSM4, PSMD7, POLE4, EIF2AK1, BANP, REXO4, WNT11, ISL1, FIGNL1, NPC1, SERPINI1, GPT2, HLA-G, COG6, PLEKHA5, USP9X, PAK1, PSMB6, RBPJ, AQP2, SLC5A3, VIL1, CASK, TSPY2, TFPI, IL1RAPL1, FYTTD1, EFHC1, SOX7, WIPI2, TGFBR2, RAB3GAP1, GBA1, HTRA2, MKKS, ZIC2, ASGR2, IFT140, RIOK2, P2RX3, FOXC2, PAK3, PKN2, ANG, PROKR2, SMAD2, MTR, BMPR1A, ACVR1, GTF2H1, PSMD13, MSH3, RRAS, MTAP, SERPINF1, RXRG, ZNHIT3, KCNAB2, NUP93, PTPN1, MAD2L2, ACADS, PCCA, MST1, RAD51, ARNT, ACTL6B, NR3C1, RASA1, PPP1R3E, PIGY, PIK3R2, RPS18, PPP2R5A, ALG14, CAPG, WNT7B, TP53BP1, RTEL1, OR2T6, LRP1, STIL, SCYL2, SLC6A1, VHL, PLCB4, CBS, NUDT19, LFNG, B3GALNT2, SLC13A5, CHN1, FRZB, IER3IP1, MAPK1, ARHGAP1, MYOC, CRTC1, TBCD, VAMP4, UGDH, IRS2, CIITA, SMS, ODC1, BRIP1, ZBTB26, ATM, DDX23, ATG5, FBXL3, ITLN1, PDGFRA, TNFAIP6, PARVB, ERC1, PCM1, MRPS25, SNX3, LIPH, JPH2, ATF7IP, AVP, ARHGAP4, AP4S1, SDHD, SLC20A2, CTLA4, SYNJ2BP, RGPD4, CYSLTR2, PRKAG3, PRKAR1A, FZD5, ITGB1, RPS19, GTF2F2, ACVR2A, U2AF1, CSPP1, ITIH1, PRKCSH, PLSCR3, BMP5, MRPS11, POPDC2, TLR4, RSBN1L, ARG2, LIF, ARHGEF10, CCL28, OPA3, MARS2, FLI1, ARX, DPF2, CD68, FREM2, MEIS2, MFGE8, OCRL, PIGO, ANXA1, MYL2, SLC39A8, GNB1, SREBF1, COG5, HS6ST1, AKT3, NUP153, WNT7A, FKBP4, HELLS, BAZ1B, ITGB2, GAB1, ERCC3, SDHB, WDR35, FGFR3, SHC1, NF1, SET, UMOD, VASP, SH3GLB1, TPI1, SPRED1, MAML1, PHKG1, DDX47, BCL11B, PRLR, GATA2, CYP26B1, RPS21, PHB1, TUBG2, PSMC3IP, RYR1, RELA, FLRT2, TOP1, CRKL, MBTPS1, GNGT2, KHSRP, IL26, CDC42, TOMM7, B4GALT7, RND1, IL2RA, IL19, FIBP, LEF1, NCOR1, GSTM2, IL33, INS, THRA, SLC30A2, DYSF, CXCL1, TSPAN17, NOS1, ARSB, RRAGC, RPS15A, KIFC3, LCP1, BCOR, TAF5, MOCS1, SOX8, WT1, MAGEL2, SUCLG1, RAB11A, GLI1, STX7, RNF43, ACBD3, PCTP, BMP8B, TMPRSS12, ECE1, ZMYND8, ARF1, PCK2, ILK, LPIN3, CACNA2D3, XPR1, PTPN22, PTDSS1, PIK3CB, C3, ITPKA, NFKBIL1, NPLOC4, BAK1, POLR1C, REEP6, ERCC4, HCRT, SLC25A24, DOCK8, APOC2, PLXNA3, OR52H1, SOCS5, MAPK7, PPP3CA, NSD1, EBF3, RBMS2, IQSEC3, WRN, DMPK, ALPL, TLE3, HOXA7, KLHL24, IGSF1, PEX12, POLH, SLC30A10, TGFBR1, STAT5B, ITSN1, AXL, PANK2, HMGCS1, IRF2BP2, SMPD1, KLHL15, NOX1, IL4, GCDH, STXBP1, EHMT1, GSK3B, RSPO3, CDKL5, LRP5, SETMAR, SLC6A20, ASAH1, ZP3, PINK1, HERC1, STT3B, RPS3A, MYO1C, DLD, NME1, PPP2R1A, JAM2, EDARADD, GFI1, VPS72, TCIRG1, DOCK6, COQ2, GAS6, LINS1, GMPPB, UBE3A, HLA-B, IL12RB2, PTPRC, RAD23A, HSPA1A, CDH23, MEF2C, XYLT1, HSPA8, MED25, SHH, LMAN1, CCL19, SRGN, TTLL1, ABCA4, UBC, LRP6, CAMK4, GAP43, PIGA, MMACHC, PACS1, TMEM88, ITGAV, GABRG2, ST3GAL4, GJB1, GNB3, CXCL11, CDKN2C, TIFAB, MICAL1, HDAC8, NBN, IAPP, NOG, PTDSS2, NDUFS4, EEF2K, PSMB5, DAG1, CTDP1, TERT, KNTC1, PDGFA, POLD1, CA4, PPARG, ADAMTS10, HSP90AB1, MORC2, STAR, LEP, POLK, BCS1L, WASL, COX5A, WAC, CHRM3, CADPS, NYX, MFSD8, LRTM1, PIGL, EFEMP2, IFNA13, CAPNS1, PSME2, LETM1, CTCF, SHROOM4, DENND4C, MYH6, KIAA0319, IK, ATXN3, NEDD9, RPS6, EXOSC2, LMOD1, TREX1, LILRA5, PDGFRB, IDUA, MAP3K1, IL15, CNKSR2, NDUFB11, GNG7, HBG2, WDR4, ATP1A3, PIK3C2A, SORL1, MORF4L2, HRAS, TNFAIP8, AIM2, CDC42SE2, SIRT1, WDR77, FLT4, JAK3, PTPN2, SMARCA2, PSMD9, CLEC4G, PPT1, RASGRP2, POMC, KRAS, P4HB, COX6A1, DPY19L2, CENPE, NRL, KCNMB4, CYFIP2, PDK4, RAB23, APC, LYST, PIK3CG, IFT122, STAC, UBQLN2, NCOA4, PRKCI, XRN1, BRCA1, PIGC, IMPDH1, MYOCD, RNASEH1, TMEM100, MAP1A, EXT2, NR1H2, GALT, RERE, WNT10B, CIB2, ABCG5, SEMG1, HK2, ALS2, RAP2C, NDUFS8, FBXL4, CNOT10, BCL10, RRM2B, LYN, OPA1, ZC3H12A, HACE1, RPS24, APP, TP53RK, CAV3, PPP1R12A, MYH7, SURF1, SPN, GLI3, CCL2, BRD7, SETD1A, CD34, PDHA1, TMEM107, TAF1, LDB1, CALM2, FYN, PDE6D, RAB13, SLC7A5, TTC7A, MAN2B1, CDC73, WWOX, SMAD3, TGFB1, SLC26A5, SLC12A8, ATRX, SEC24D, ARF3, RIT1, KCNAB3, NEU1, PTEN, MOGAT2, WDR55, FBXW7, LAS1L, RANBP17, UPF3B, PRKAA1, FHL1, VPS37C, L1CAM, LCK, NOX4, AACS, P2RX4, ACTG2, SMARCD1, GNB2, CACNA1D, STXBP3, TRIM36, LCMT1, ACTR10, TMOD3, LRRC8A, LPIN1, CALCR, ITPR1, F2RL3, SLC6A4, MAPK3, CDCA7, AP3M1, PDE6A, FUT8, RPA1, RNF31, WNT16, ST6GALNAC3, YY1, TSSK4, TP53, OR1A2, CALM1, SPTBN5, IMPG2, ARMCX3, CDH1, PPP1R15B, SPINT1, GRIN2B, BUB1B, SLC25A5, SIAH2, EPGN, LAT, IGBP1

Column: 12920_2022_1306_MOESM3_ESM.xlsx-GO_gene_sets_used_in_the_GSEA-Unnamed_129
Caption: Additional file 3. GO and KEGG gene sets used in the GSEA
Genes (1068): PCNA, CHRM3, GPAA1, TGFBR1, CCDC28B, VHL, NOL6, EXTL3, SMAD5, SEC61A1, ZBTB20, L2HGDH, PSMF1, NDUFV2, PLCB1, METTL2B, RBBP4, TSPYL1, PRKAR2B, KEAP1, PRKCI, OAZ3, SLA2, CDC6, RSPO2, SOD2, TACR3, NSD1, IGF1R, PRKCG, HPGD, PHF14, CTPS2, SOS2, HPS3, RUFY3, RASA1, IGFBP5, G6PC1, GLI3, PDGFB, SREBF1, INS, GLA, ITPR2, MADD, HTRA2, RPL36, EDA, TEK, PLCG1, LRBA, NGDN, BUB1B, RPS19, XBP1, SERPIND1, PPIA, ANLN, PSMB4, PDE6D, ALOX5, TRPV4, EXOC4, PLEK, GNPTAB, GAD2, RNF40, GJA5, GTF2H2, FANCC, ZMPSTE24, MYO1C, IRAK1, HLA-DOB, PRKX, NEDD4, MAT2A, SLC22A11, IRS1, TBCD, LIPA, TUBA8, NOG, BMP2K, RFWD3, TEX10, NPM1, PALS1, MDM2, UGP2, KRTAP5-7, DNAJA4, IRS2, SDHB, HYAL2, JAK2, RNF113A, ZSWIM6, DDOST, USP7, LETM1, CLCNKA, MAP2K5, SLC7A5, B4GALT1, PTK2, TSC1, RORA, WNK1, NTRK2, AZU1, CDK8, SPAG6, ABCG5, IL13RA1, TIMM8A, PELI2, PIGY, RBM38, PLRG1, STK11, IFIH1, EEF1A2, PAX1, LTBP3, GBP1, TFB2M, ALG12, REV3L, EIF2B5, NR2E1, PPP1R9B, PSMB7, CD46, SLC27A1, VCP, CEP63, GLRA1, DGAT2, LCN1, GALT, SUMO1, COG8, HOXD13, SLC4A1, THBS1, KISS1R, RALGPS1, SEMA4A, SLC44A2, CLN8, LEPR, FBXW11, FTH1, MARK1, PPT1, STK36, RPS24, FZD9, MAG, SLC20A2, PEX13, TGFBR2, SMARCC2, ANG, SLC25A5, DMPK, DAG1, ILDR1, PREPL, YOD1, FIP1L1, SEMA5A, CHN1, YIF1B, TNFRSF1A, FANCD2, CRYL1, GNG10, ATP7A, PSMD4, MCFD2, RASSF2, TMEM106B, CD9, FBXL4, MSRA, ATP1B1, ZNFX1, SAFB, NRAS, PSMB2, PRKCZ, VIL1, SMAD7, CD81, RAD54B, RANBP2, SNX6, TRIM14, TPM1, UBL5, TAB3, KCND1, NDUFA13, PMAIP1, S100A9, VPS35, KLHL12, KCNN3, DTL, AKR1C3, WDR19, ISLR2, NOX4, GNA15, GDF5, PIGT, DDX3X, NDUFS2, VDAC1, IDUA, PSMD12, GLUL, PEX6, TBC1D10A, LRP1, ANGPT1, ACSBG1, ERCC4, AFG3L2, HBA1, GPR35, PTPN6, TSPAN7, TXNDC12, HCN1, RHOT2, USP28, FBXO5, RPS4X, PTPN11, ASAH2, LEP, MRPS16, USP14, EVL, PSMD10, MYL2, PPARD, BAG3, MAN2A1, GGH, MIS12, UPF3B, TRIM67, GPHRA, FOXC2, FYCO1, DRD5, SIRT1, FXN, XPO1, SNAP25, CA2, BUB1, NOS1, TSEN2, JUN, PDK3, SLC35A2, RSRC1, ALDH9A1, BBS9, RPS14, PTPN22, SLC11A2, EXOSC9, MYC, IL18, NRIP1, IFT80, RAB30, WNT3, MAP2K4, ACTB, FOLR3, RPL18, PIM1, PSMA6, GLS, FBXW7, TNFRSF13C, TRPC5, TPM2, AXIN2, NKX3-1, ITGB4, OXTR, TBL1Y, PDE6G, RRAS2, NRP1, BECN1, TLN1, ATP2B1, RNASET2, MAP1A, GPR149, SPRR1A, LAMP2, PHF20, KISS1, SH3BP1, ITGA2, GZMB, ST3GAL3, PABPN1, GTF2H1, MR1, UNC119, KIF15, IDS, SORL1, SNRPN, KCNJ2, DBNL, SFTPD, ASF1A, IL6ST, OPN1MW, PEX11B, BRAF, DES, MRPL1, PIK3CA, CAMK2B, RAB11A, SLC5A5, DNAJC15, RPAIN, CSF2RA, TNIP2, DONSON, WNT10B, MRPS9, ROCK1, REV1, BRSK1, POLG, FASLG, HSD17B8, IMPACT, OR7G3, SLC39A8, ARX, EXOSC4, SIX4, PDE6A, PCSK5, DYNC2LI1, FGF20, NME7, WWOX, FLT4, PSMD8, ERBB4, KSR1, FOS, FGFR3, JAK3, ATP2B3, SNRPB2, MTMR9, THBS3, CCL19, ANXA1, TTR, ENPP1, ERAL1, SOX4, GRPR, SLC9A7, TNKS, STK3, TGFB1, WDR1, LMOD3, MEFV, MASTL, KLC2, SLC10A7, SEMA7A, TLR7, PLEKHA1, IFT172, PARD6A, RPL11, DIP2A, TLR3, NUPR1, ABCD4, FXYD7, OR5C1, RPA2, POF1B, UBE2T, SLIT2, RAPSN, IFNAR2, WT1, ADAMTS1, USP27X, PLCD1, TSSK4, GMPS, OFD1, HSD17B4, DAZ3, USH2A, DNMT3A, POLDIP3, ACTG1, GLCE, MARVELD3, KIF11, ZDHHC11, SLC30A3, PLXNA1, FRG1, POLR1A, CD80, STX11, TP53, BBC3, NSUN2, RDH11, MRPL14, DDX23, ABCA5, SSR4, COPB2, SPTLC1, NKD1, DMXL2, WNT10A, IFT20, SBF2, RAB23, ASCL1, PFN1, METTL3, CDC42, STAG2, SPOP, ALDH18A1, PCDH12, REPS1, JUP, KCNK4, CTNNB1, PIGQ, SET, HLA-B, TMCO1, BAX, TMEM107, HMGCL, MATK, VPS4A, CAMK2D, SLC5A6, SIN3A, MYO1D, CFI, DOT1L, IL1R2, ARID1A, XYLT1, CYP2S1, PDLIM1, PAWR, DCHS1, CRNKL1, PYCR1, TOR1A, MN1, COL4A1, MAP2K2, TNFRSF18, MVD, NF1, RGPD4, MEOX1, MYO5A, FGF17, STX16, ACAT1, TRRAP, MME, ILK, ANGPTL2, GATAD2B, SAXO6, IFNA14, CANT1, CD1C, MUSK, PIGO, PQBP1, BMPR1A, GBE1, FOXH1, NR1H4, PRKDC, PLCE1, PHKG2, GNAI3, GHSR, CLTCL1, POM121, IGHMBP2, KCNMB4, USP6, OR2B6, SMARCD1, CHMP2B, SCO2, SCARB2, SRI, ITGAX, CYFIP2, PMM2, CFTR, HSPA1B, TERF2, B2M, TMEM38B, MED12, B3GAT3, ATP6V1B2, HELLS, PRKACB, FGF18, RCBTB1, UCP1, FXR1, MAPK1, SERPINI2, ARHGAP9, PRKCD, TRIP13, NUBPL, COASY, RAC2, SCN9A, TTN, ZNF529, CCL3, AQP2, OR52N5, TNFRSF21, FBXO7, TRAF7, FOXI1, ITCH, MFN2, MYH7, PTAFR, PPP2R5C, SDHA, MAP3K1, P2RX3, SNX10, LMO4, BLM, HSPA5, SLC22A4, ARL6IP6, ACADS, RAPH1, WAS, MAPT, SUCLA2, CD4, CUL7, ANK1, CAPG, GNB4, UNC45A, RERE, RFC4, ABLIM1, TMED9, GCH1, PEX19, BBS4, BACE2, LRIG2, CDC73, GNG3, UGDH, TK2, IL1B, SENP6, GPC4, HOXA9, ABL2, STXBP1, OTUD5, IQGAP1, PRMT7, MTMR6, CLEC4D, ALG8, PAX2, TRPV6, MPZ, GABRE, OR5AN1, PLA2G12A, GTF2H5, SLC2A4, EHMT1, TP53BP1, PRKAR1B, EXT2, TUBGCP6, PPP2R2D, STC1, DCC, DDX47, CNKSR2, UBA52, NIN, FURIN, CDK5R1, MAP2K1, C3, OR5M9, RAB27A, CHD7, SMPD3, ATAD3A, M6PR, CEL, PAK2, SH3GLB1, NFKBIA, ATP6V0A2, ZDHHC9, STEAP4, CNTN6, NOTCH1, RCC2, OSGEP, TMSB10, UBQLN1, GAS2L3, TTC7A, ITM2B, TNFRSF4, KIF5C, ING5, MYO5B, ACR, WAC, LRP5, TAX1BP3, MRPL12, EP300, MVK, GNB3, CD33, PSME1, MAX, NDUFA11, PTPN23, IFT88, SNCA, GNG8, COG3, TAF6, TRMU, SGCB, PLVAP, TIAM1, C5AR1, LMNA, MX1, IL15, PACS1, SH2B1, ROPN1L, CTDP1, RIT1, COL14A1, RPS20, YWHAE, RHOA, RIPK1, NUMA1, RIPK2, BCL11A, CSTB, RB1, CYP27B1, SCNN1B, VPS13C, SFRP1, FZR1, SCG5, LAMA1, LGALS1, SPCS1, NUP133, CD207, OPLAH, ABCG8, RPS23, RAB3GAP1, BCORL1, RPS10, COL13A1, NDUFS1, GOLGA4, LTF, RAF1, PODXL, ITK, SLC8A2, CXCL5, MAD2L1, CLPB, IL2RA, TMEM119, PNPT1, TMEM127, CD274, EEFSEC, ARSB, SCARB1, HMX1, MEF2D, HCCS, AGGF1, LRP6, KCNAB2, TEAD2, DACT1, SLC2A1, RPS11, ATM, NCAPG2, HLA-DPA1, RLIG1, PSMB8, DOC2B, NCK2, HOXC13, COG5, PNPLA2, FXYD1, CPT2, PCCB, ACVR1B, ELN, CXCR4, TACSTD2, DNAH1, SYP, MCM3AP, EIF2B4, SAMD9L, NUCLEOLIN, PEX7, CCDC47, MYCN, XK, IRF7, CLSTN3, TGFB1I1, DPF2, EFEMP2, SLC6A6, PTPRJ, CASP3, SMAD3, PAK3, SHROOM4, HLCS, EDAR, ATG16L1, OPA3, LDLR, PIK3R1, ZC3H8, DISC1, MCTP1, PRKCQ, NGLY1, RAD51, CD53, ECHDC1, P2RX4, P2RY1, PCBP1, ABT1, TCF4, IL4, IGFBP7, SLC8A3, KRAS, PEX14, FRMPD4, LCAT, PEPD, MAS1, MYD88, GBA1, GSK3B, PTPRC, HOXA1, SLC39A13, VAX2, SLC30A10, TKT, NCF4, CADPS, CXCL3, RPL27, PPID, CD247, APEX1, DNAJB12, GK, FSD1, TLE4, NDUFA9, NONO, NPAS2, WNT1, SHANK3, USP9X, GCKR, CALM3, EBP, ACD, PRPS2, GPKOW, CRKL, PDGFRB, KDR, CACNA1H, MCM4, PSMB6, EED, NSUN5, COX10, INSIG1, SYNJ1, MND1, EFNB1, PRKAA1, BRMS1, FAS, HDAC6, SURF1, MMP14, SECISBP2, DALRD3, ARHGEF18, KREMEN1, LMBR1L, LGR5, NRL, TREX1, ITIH4, GPC3, HSP90AA1, CD2, SPHK1, PRKAR1A, STK4, TGFA, PLAU, NCOR2, SRF, SREBF2, PPHLN1, PHF21A, NDUFB8, SOCS6, BAZ1B, PEX10, TASP1, HDAC1, KCNIP3, NEK8, ELMO2, PRKCE, PIGC, RBPJ, IL6, HIF1A, BUB3, MAD2L2, STAT3, CDC37L1, IKBKG, EPM2A, RAB6B, PINK1, ADNP, SMAD4, OCRL, CUL4B, RTN4R, LMCD1, L1CAM, DEPDC1B, AP3D1, PGAP1, MKS1, EPB41L3, CHSY1, MECP2, MTMR8, TOP2A, ABCD1, MUC6, CFLAR, GIT1, PEX12, PADI1, LMAN1, CDC20, SPHK2, PKP2, USP9Y, SYNE1, SLC25A24, RAC1, STARD13, TMOD1, UVRAG, TNFRSF13B, CFL2, PADI4, MIA3, CAV3, VAPA, UBE2Q1, GPR27, AQR, HK3, BSG, ATP6V1E1, PCK2, TBC1D24, ADIPOQ, SMARCB1, XRCC5, CACNA2D2, SMURF2, AKT1, ICOS, ABCC1, LGALS8, ITGAM, DGCR2, SLAMF8, RUNX2, NR0B1, STMN1, VRK1, CARD9, DENND1C, TPRKB, XRCC1, S100A8, PLD3, C1R, SHH, NUP37, ECHDC3, TFRC, OR4C13, FRZB, MED25, PSMA2, AEBP1, PEX16, HTR2A, COQ5, ASPM, POLD1, ITGB2, ITPKB, SETMAR, RAB4A, AGTR2, NEDD4L, PTEN, IGLL1, EPC1, PORCN, SLC37A4, MAP4K3, ITPKA, CD96, NUDT18, IFT140, ENG, PSMC6, CALR, SEL1L, UCP2, SIPA1L1, WNT7A, PDGFD, HECW2, LBR, PINX1, VPS18, FOXP3, MID2, RAD23B, POLR3A, ACACA, SEMA4C, COL9A3, CALM1, KIT, NR3C2, TYMS, STAC3, RTN4, RNF180, BST2, WNT2B, MAPK10, LMX1B, NPFF, SEMA3A, C9orf72, CAPZA1, CALM2, PIK3CD, ARL2, TLR4, ATP6V1A, ERCC3, MTRR, POLR2I, SLC25A45, NT5C2, HAVCR2, WIPF1, TRNT1, SLC7A1, OR1L4, CDH1, GNAS, BLOC1S3, STARD3NL, COL7A1
